Paper: PMC12203461
Source: Rummagene, which extracts columns of genes from supplementary tables. Genes are given as human symbols even where the study used another organism, and not in the table's order.

Column: or-54-02-08929.nxml-Table_I-Gene_name
Genes (5): GAPDH, MMP10, MMP7, RAC1, TP53
